Source: Rummagene, which extracts columns of genes from supplementary tables. Genes are given as human symbols even where the study used another organism, and not in the table's order.

Genes (97): AAMP, ABCB7, ABCD2, ABCF1, ACADVL, ACHE, ACP2, ACRV1, ACTN2, ADARB2, ADCYAP1R1, ADORA3, ADRA2B, ADSL, AFM, AGTR2, AIF1, AIRE, AK1, AK2, ALCAM, ALOX15, ALPI, AMBN, AMHR2, AMPD1, AP1G1, APAF1, APBB1, APOC3, ARAF, ARG1, ART1, ASGR2, AZU1, BAD, BLK, BMPR1A, BMX, C1QA, C3AR1, CA4, CA6, CACNB1, CASP5, CASP8, CCR3, CCR4, CCR7, CD19, CD1A, CD1B, CD1C, CD2, CD27, CD28, CD3D, CD3E, CD3G, CD4, CD40LG, CD5, CD6, CD80, CD8A, CD8B, CEACAM3, CHD4, CHRNE, CLC, CLCN7, COX10, CSHL1, CSNK1A1, CTLA4, CXCR5, DHX8, ENTPD2, FASLG, FLT3, GPR15, GZMB, GZMH, GZMK, IFNG, IL2RB, IL5, KLRD1, KRIT1, P2RY12, PHKG1, RERE, RPN2, RUNX2, SLC25A20, TNFRSF17, TNFSF8
Column: KEPI_A_2318506_SM1164.xlsx-Table_S2-Unnamed_2

Genes (118): ABCD1, ABCD2, ACADVL, ACP2, ACTL6A, ADCY2, ADCY3, ADCY8, ADPRH, ADRA2B, AIF1, AK1, ALK, ALOX15, ALOX15B, ALPL, AMPD1, ANXA1, AP1B1, APAF1, APOA1, ARSB, ASGR2, ASPA, ATOX1, BAD, BLK, BMP3, BMP8B, BMPR1A, BTK, C1QA, C1QB, C8G, CA4, CA6, CALM1, CAPN3, CAPZB, CASP5, CASP8, CBL, CCNT2, CCR4, CCR7, CCR8, CD19, CD1A, CD1B, CD1C, CD1E, CD2, CD247, CD27, CD28, CD3E, CD3G, CD4, CD40LG, CD48, CD5, CD52, CD6, CD7, CD72, CD79A, CD86, CD8A, CD8B, CEACAM3, CEBPE, CFAP410, CHIT1, CHRNE, CLC, CLCN1, CSF3R, CSHL1, CSTF1, CTLA4, CTSW, CX3CR1, CXCR3, CXCR5, DNASE1L3, DRP2, F13A1, FASLG, FCAR, FCGR3B, FCN1, FGR, FKTN, FLT3, FUT7, GIPR, GPR25, GZMA, GZMB, GZMH, IFNG, IL13, IL2RA, IL2RB, IL3RA, IL5, KLRD1, LAG3, MS4A1, PHKG1, PRMT2, PTGDR, RARA, SLAMF1, SLC25A6, TMEM119, TNFRSF17, TNFRSF8
Column: KEPI_A_2318506_SM1164.xlsx-Table_S2-Unnamed_3

Genes (133): ABCD1, ADRA2B, ADSL, AGXT, ALCAM, ALDH9A1, ALK, ALOX15B, ANXA1, ANXA11, ANXA7, APOC3, AQP8, ARSB, ASGR2, ATOH1, ATP6V0C, ATP6V1A, ATR, AVP, BARD1, BEST1, BLK, BMP3, BNIP2, BPI, BUB1, C1QA, C1QB, C8G, CA4, CACNA1F, CACNB1, CAPN3, CASP5, CASP8, CCL13, CCNC, CCNT1, CCR3, CCR4, CCR8, CD19, CD1A, CD1B, CD1C, CD1E, CD2, CD22, CD247, CD27, CD28, CD3D, CD3E, CD3G, CD4, CD40LG, CD48, CD5, CD6, CD7, CD72, CD79B, CD80, CD86, CD8A, CD8B, CEACAM3, CFAP410, CFP, CLC, CNTFR, CR1, CSF1, CSNK1A1, CTLA4, CTSW, CX3CR1, CXCR1, CXCR5, CYBB, DNAJB1, DNASE1L3, DSC1, EEF1D, F13A1, FASLG, FCAR, FCER1A, FCER2, FCGR3B, FCN1, FDX1, FGR, FKBP2, FKTN, FUT7, GABRR2, GIPR, GLB1, GPD1, GPR183, GZMB, GZMK, HLA-DOA, IFNG, IL12B, IL13, IL16, IL2RA, IL5, KCNN3, KLRD1, LAG3, LIM2, MAD2L1, MS4A1, PHKG1, PLCL1, PTGDR, PTPN4, RARA, RHOA, RHOG, S100G, SELPLG, SLC2A5, SNRPC, SPTAN1, TATDN2, TNFRSF8, TNFSF8, XCL1
Column: KEPI_A_2318506_SM1164.xlsx-Table_S2-Unnamed_4

Genes (153): ABCD1, AKT2, ALCAM, ALK, ALOX15B, ANXA11, ANXA5, ARF5, ARL1, ARPC1A, ART1, ATF1, ATP1B3, ATP6V0A1, ATP6V0C, ATP6V1A, ATP6V1C1, ATP6V1E1, BAG2, BMP8B, BMPR1A, BMX, BPI, BUB1, CA4, CACNA1F, CACNB1, CAPN3, CASP8, CASQ2, CBL, CCL13, CCL17, CCL8, CCNA2, CCR3, CCR4, CCR6, CCR7, CCR8, CD19, CD1A, CD1B, CD1C, CD1E, CD2, CD22, CD247, CD27, CD28, CD37, CD3D, CD3E, CD3G, CD4, CD40LG, CD5, CD6, CD7, CD79A, CD79B, CD80, CD8A, CD8B, CHRNE, CRX, CSF2RB, CSHL1, CTLA4, CTSW, CX3CR1, CXCL9, CXCR1, CXCR2, CXCR3, CXCR5, CYP19A1, DAB1, DBI, DHX15, DIDO1, DNAJB1, DNTT, DR1, DRP2, DSC1, EIF3E, ENTPD2, EPS15, FCAR, FCER2, FCGR3B, FCN1, FDX1, FLT3, FOLR2, FPR2, FPR3, GLG1, GNLY, GPD1, GPLD1, GPR15, GPR25, GRIK4, GZMB, GZMK, GZMM, H2BC3, H3C1, HEXA, HUS1, IDH3A, IL12B, IL13, IL16, IL18RAP, IL3RA, IRF3, ITK, KRT2, LAG3, MAD2L1, MS4A1, MSR1, ODC1, PCNT, PLCL1, PNOC, PPM1B, PRF1, PRKAG1, PSMD3, PTGDR, PTPN4, PTPRCAP, RARA, RGS1, RHOG, RNASE2, S100A12, S100B, SLC25A20, SMARCC2, SPIB, TACSTD2, TGFBR1, TNFRSF17, TNFSF8, TRADD, TSPO, XCL1, ZNF236
Column: KEPI_A_2318506_SM1164.xlsx-Table_S2-Unnamed_5

Genes (154): ABCD1, ANXA3, ANXA7, AQP8, ARNT, ARSB, ASGR2, ATOX1, ATP6V0C, ATP6V1A, ATP6V1C1, BEST1, BLVRA, BMP8B, BMPR1A, BPI, BTF3, BTK, C1QA, C3AR1, C8G, CAMP, CAPN3, CAPZB, CASP5, CASP8, CCL13, CCL17, CCL18, CCL22, CCNA2, CCNF, CCR7, CCR8, CD19, CD1B, CD1C, CD1E, CD22, CD27, CD28, CD300C, CD37, CD3E, CD3G, CD40LG, CD5, CD63, CD72, CD79A, CD80, CD8A, CD8B, CEACAM3, CEBPE, CENPA, CFP, CHIT1, CLIP1, COL19A1, COX4I1, CSNK1D, CTLA4, CX3CR1, CXCR2, CXCR6, DAB1, DBI, DCC, DDX3X, DEFA4, DHX15, DR1, DSC1, ERN1, FCER1A, FCN1, FDX1, FGR, FKBP2, FLT3, FOLR2, FPR2, FPR3, GIPR, GPR15, GPR34, GUCA1A, GZMB, GZMK, H2BC3, H3C1, HBB, HEXB, HLA-DQA1, HMOX2, HSPA6, IL2RA, IL2RB, IL3RA, IL5RA, INPP4A, ITK, KCNA5, KCNN3, KLRD1, KRT1, KRT2, LY9, LZTR1, MEFV, MMP19, MNAT1, MS4A1, MYL1, MYO16, NCK1, NCR1, NPAT, NPR1, NUBP1, PGLYRP1, PHOX2A, PLCG1, PLCL1, PPM1B, PTGDR, PTGIR, RAPGEF1, RBL2, REV1, RGS13, RRM2, RUVBL2, S100A10, S100B, SCT, SGCD, SMAD2, SNRPC, SPIB, SSR4, STAM, TKTL1, TNFRSF13B, TNFRSF17, TNFSF8, TP53TG5, TSPO, UPK3A, XCL1, XIAP, ZAP70, ZNF236
Column: KEPI_A_2318506_SM1164.xlsx-Table_S2-Unnamed_6

Genes (171): ALDH1A2, ANXA2, APOC3, ARF3, ARL2, ARSA, ASGR2, ATOX1, ATP2A2, ATP6V0A1, ATP6V0C, ATP6V1C1, BAG2, BLK, BPI, BTK, C1QA, C1QB, C3AR1, CCL13, CCL17, CCL18, CCL23, CCL8, CCNF, CCR6, CCR7, CD163, CD180, CD19, CD1A, CD1C, CD1E, CD2, CD22, CD37, CD3G, CD4, CD40LG, CD48, CD5, CD52, CD6, CD63, CD7, CD72, CD79A, CD79B, CD80, CD86, CD8A, CD8B, CD9, CDK2AP1, CEACAM8, CETP, CFAP410, CFP, CHIT1, CLC, CLCN7, CNR1, COL19A1, COLQ, COXFA4, CTLA4, CX3CR1, CXCR1, CXCR2, CXCR3, DAGLA, DNAJB1, DNASE1L3, DNTT, DOLK, DSC1, EEF1D, EIF2B2, ENTPD2, ERN1, ESR2, FCAR, FCER1A, FCGR3B, FOLR2, FPR2, GIPR, GOLGA3, GOLGA4, GPR15, GPR171, GPR25, GPR27, GZMA, GZMH, H4C6, HAUS3, HIC1, HK3, HPD, HS3ST2, HSPA6, IDH3A, IGLL1, IL12B, IL18RAP, IL2RB, IL5RA, IPCEF1, IRF3, ITGAX, JAK3, KCNA2, KCNA5, KCNJ1, KCNMB1, KCNN3, KLRD1, L1TD1, LILRA1, MAK, MBD4, MCF2L2, MED1, MS4A1, MS4A3, MYL1, MYOM1, NCAPD3, NCR1, NDUFA9, NFKB1, NMUR1, NPAS1, NPAT, P2RY13, PGLYRP1, PKP4, PNOC, PNP, POLD2, PRMT2, PSD, PTPN6, RBMS1, RNASE2, RNF216, RNGTT, RPL3L, RRAS2, SACM1L, SALL1, SGCA, SH2D1A, SLAMF1, SLC1A7, SNPH, SNX2, SPIB, SSR4, STAM, STAP1, SYCP1, TBCC, TKTL1, TNFSF8, TRADD, TSPO, TTN, UCP3, VENTX
Column: KEPI_A_2318506_SM1164.xlsx-Table_S2-Unnamed_7

Genes (175): ADAMDEC1, ALDH1A2, ANKRD55, ARG1, ASTE1, ATF1, ATP6V1A, ATP6V1C1, ATP6V1E1, AUP1, BPI, BTK, C1QB, C3AR1, C4BPA, C8G, CACNB1, CALR, CAMP, CCL13, CCL17, CCL18, CCL19, CCL24, CCR3, CCR4, CCR7, CCR9, CD19, CD1E, CD2, CD22, CD247, CD27, CD28, CD2AP, CD37, CD3D, CD40LG, CD48, CD5, CD6, CD63, CD72, CD79A, CD79B, CD80, CD86, CD8B, CDK1, CEBPE, CEP55, CETN2, CFP, CLC, CLEC10A, COXFA4, CRTAM, CSF2RB, CSNK1D, CTLA4, CTSW, CXCR1, CXCR2, CXCR6, CYP19A1, DNAJB1, DNAJB14, DNMT1, DNTT, DUSP8, ELK1, ESYT1, FCAR, FCER1A, FCGR3B, FKBP15, FKBP2, FPR2, FPR3, GABRA6, GAS6, GNLY, GOLGA4, GPR15, GPR171, GPR25, GRM6, GTF3C1, GZMB, GZMH, GZMK, GZMM, HIC1, HLA-DQB2, HNRNPL, HS3ST2, HSF4, HTR3A, ICOS, IL16, IL18RAP, IL2RA, IL5RA, INHBC, IPCEF1, ITGAX, KCNA5, KIF5A, KLHL26, KLRB1, KLRD1, KPNB1, KRT2, KSR1, LAG3, LAIR2, LIM2, LIMS1, LY6H, LY86, LY9, MBD4, MEFV, MMP25, MS4A1, MSR1, MTRF1, MYBPC1, NCR1, NDUFS5, NMUR1, PCNT, PHLDA2, PKMYT1, PLCL1, PLXDC1, PNOC, PPM1G, PPWD1, PRDM4, PREPL, PRTN3, PTGDR, PTPN6, RAD17, RARA, RBL2, RGS9, RHOG, RNGTT, RPA3, RRP1B, S100A12, SCAMP2, SCT, SP140, SPATS2, SPIB, SPTAN1, SSR1, STUB1, TACO1, TCL1A, TCOF1, TLR7, TNFRSF8, TP53TG5, TPP1, TRAF1, TREM1, TSPAN32, VPREB3, VPS52, ZNF236
Column: KEPI_A_2318506_SM1164.xlsx-Table_S2-Unnamed_8

Genes (187): ABTB2, ADAMDEC1, ALDH1A2, ARPC5L, ART4, ASTE1, ATP1B3, ATP6V0A1, ATP6V0C, BAG2, BANP, BEST1, BLVRA, BTF3, BTNL8, C1QA, C3AR1, C8G, CAPN2, CAPN3, CASP10, CASP5, CCL13, CCL17, CCL19, CCL22, CCL23, CCR1, CCR3, CCR4, CCR6, CCR7, CCR8, CD160, CD209, CD22, CD247, CD28, CD33, CD37, CD3G, CD40LG, CD48, CD53, CD63, CD7, CD72, CD79A, CD86, CDK1, CEACAM8, CEP55, CETN2, CFP, CHIT1, CLCN7, CRH, CRTAM, CSNK1G3, CTLA4, CTSW, CXCR2, CXCR6, DAB1, DDX3X, DEFA4, DNAJA2, DNAJB1, DNAJB14, DNASE1L3, DSC1, DYNLT1, ELP3, F13A1, FCRL2, FGF8, FGL2, FH, FOXM1, FPR2, GABRR2, GCK, GEMIN7, GFRA2, GGA2, GMIP, GOLGB1, GZMB, GZMH, GZMK, HIF1A, HK3, HLA-DQA1, HLA-DQB2, HMGB2, HNRNPL, HS3ST3B1, HTR1B, ICOS, IFNG, IL10RA, INHBC, ITK, KCNK13, KCNK7, KCNN3, KLRG1, KRT1, LAG3, LILRB2, LTA, LTF, LTK, LY9, MED1, MEFV, MERTK, MGAT5, MMP19, MNDA, MS4A1, MS4A6A, MTRF1, MYBL2, MYO15A, NCR1, NDFIP1, NDUFS5, NUP37, P2RY13, P2RY14, PARP11, PAX5, PCNT, PDE1B, PHF3, PITPNA, PLCG1, PNOC, PNP, PRF1, PSG11, PTPN4, PTTG1, RAB7A, RAD17, RAG2, RBL2, RBMS1, RGS1, RGS13, RING1, RPLP2, S100A12, S100G, SCT, SEC24A, SH2D1A, SH3BP2, SIT1, SLAMF1, SLC11A1, SLC31A1, SLC66A1, SLCO5A1, SNX2, SP140, SPIB, SSTR3, STAG3, STAM, TACSTD2, TBC1D5, TBX21, TCL1A, TLR7, TMEM39B, TNFRSF13B, TNFRSF17, TNFSF11, TRAF3, TRAPPC2L, TREM2, TSPO, UBA5, ZDHHC18, ZNF394
Column: KEPI_A_2318506_SM1164.xlsx-Table_S2-Unnamed_9

Genes (185): ACTR3, AMZ2, ARHGAP15, ARL8B, ATP6V1E1, BLVRA, BMP8B, BMX, C1QA, C1QB, C3AR1, CASP10, CASP8, CASQ2, CAST, CCL13, CCL17, CCL19, CCL22, CCL24, CCL25, CCNC, CCR1, CCR3, CCR4, CCR6, CCR7, CD180, CD209, CD22, CD27, CD40LG, CD52, CD53, CD7, CD72, CD79A, CD79B, CD93, CD96, CDC25C, CDC50B, CDC5L, CDK9, CEPT1, CFP, CHMP7, CIAPIN1, CLC, CLCN7, CLEC10A, COL19A1, COLQ, COX5B, CRTAM, CTLA4, CTSW, CXCR2, CYBB, DAGLA, DDX5, DEFA4, DLEC1, DMWD, DNAJB1, DNASE1L3, DNMT1, DPP8, DPYS, DSP, EIF5, EPN2, ERN1, F13A1, FBXL8, FCAR, FCER2, FCRL2, FGR, FKTN, FLT1, FLT3, FSCN2, GIPR, GOLGA4, GPLD1, GPR18, GPR3, GRK6, GSG1, GZMB, GZMK, HAMP, HS3ST3B1, ICOS, IFNG, IKZF4, IL17B, IL2RB, ITGB7, ITIH4, KCNJ1, KCNK10, KIF20A, KRT1, KSR1, LILRA5, LILRB2, LILRB4, LIMS1, LMTK1, MBD4, MCF2L2, MEFV, MGAT2, MS4A6A, MYOM1, NCK1, NFKB1, NFYA, NPHP4, NPRL2, NPY2R, NXPH3, P2RY14, PAX5, PCNT, PDCD1, PHKB, PLCL1, PNOC, POU6F1, PRF1, PRMT2, PRTN3, PSG11, PTCRA, PTGDR, PTGES3, PVRIG, RASA2, RBMS1, RPL14, S100A12, SH2D1A, SIGLEC6, SIGLEC8, SIRPG, SKI, SLC12A3, SLC25A44, SLC31A1, SLC6A12, SMCP, SNRPC, SP140, SPIB, SRC, SSR1, SSR4, TACR1, TBCC, TBX21, TMEM70, TNFRSF13B, TNFRSF8, TNFSF8, TPO, TRAF3, TREM1, TRPM6, TSPO, UBAP2, UBE2G1, UBE4A, UCP3, UPK3A, USP36, VPREB1, VPS52, VPS54, XCL1, ZAP70, ZBP1, ZMYND11
Column: KEPI_A_2318506_SM1164.xlsx-Table_S2-Unnamed_10

Genes (179): ALDH1A2, ARPP21, ATP6V0A1, ATXN7, BAIAP3, BANP, C1QA, C3AR1, CA1, CA7, CABIN1, CAMP, CAPN2, CCL17, CCL22, CCL23, CCL24, CCR1, CCR2, CCR3, CCR7, CCR8, CCR9, CD180, CD1C, CD2, CD209, CD22, CD27, CD28, CD2AP, CD33, CD37, CD4, CD48, CD63, CD72, CD79A, CD79B, CD84, CD8A, CD96, CDC14A, CDC25C, CDC50B, CDK1, CENPA, CLEC10A, COPB1, COX5B, COX7C, CRY2, CRYBB1, CSF1, CSF1R, CSN1S1, CSNK1G3, CUEDC2, CUX2, CXCR6, CYC1, CYP19A1, DAB1, DRP2, DSC1, ENO1, ETV3, FBXL5, FCER1A, FCER2, FCGR3B, FOXP3, FPR3, FSCN2, GGA2, GIMAP4, GIPR, GLB1, GOLGA4, GOLGB1, GP5, GPD1, GPR4, GYG1, GZMH, GZMM, H2AX, HAMP, HMOX2, HRH4, HS3ST2, HSF4, HTR1B, IFNG, IL18RAP, IL5RA, INTS5, KCNA2, KCNMB1, KDM6B, KLRB1, KLRD1, KRT2, LAG3, LILRA1, LILRA2, LILRA5, LILRB4, LMTK2, LRRFIP1, MAN2C1, MAPK1, MCF2L2, MEN1, MLH1, MMP17, MTRF1, MYL1, NFRKB, NFYA, NPAT, OLIG2, P2RY13, PADI4, PARP11, PDCD1, PFN2, PHKB, PLCG1, PLXDC1, PLXNB3, PMFBP1, PNOC, POU6F1, PRMT2, PROS1, PTCRA, PTEN, PTGDR, PYHIN1, RAB7A, RAD50, RAG2, RBL2, RFX2, RGS1, RIC8A, RNF113A, RNGTT, RNPEPL1, RNPS1, S100A12, SACM1L, SDAD1, SIGLEC6, SLC11A1, SLC31A1, SLC38A7, SLC5A2, SMC6, SNPH, SON, SORCS3, SPIB, SPINT2, STAG3, TAF6, THOP1, TKTL1, TP53TG5, TPO, TPP1, TRAT1, TSHR, UBE2G1, UBE2I, VENTX, WDFY3, ZBTB32
Column: KEPI_A_2318506_SM1164.xlsx-Table_S2-Unnamed_11

Genes (167): ABTB2, AP4E1, ATG2B, BAIAP3, BPI, C1QB, CACNA1S, CANX, CAPN3, CCDC88A, CCKAR, CCL18, CCR1, CCR6, CCR8, CD163, CD19, CD209, CD226, CD244, CD33, CD3D, CD40LG, CD5, CD63, CD68, CD72, CD79A, CD79B, CD8B, CDC123, CDC25C, CENPA, CEPT1, CHEK1, CHIT1, CLEC10A, CLEC4A, COG2, COL19A1, COX15, COX5B, COX8A, CPA3, CRTAM, CSF1R, CSF2RB, CSNK1G3, CSNK2A2, CTLA4, CUL1, CUX2, CXCL9, CXCR6, CYBB, CYP19A1, DAGLA, DAZL, DDX3X, DPEP2, DSP, DYNLT1, ENTPD1, ESR2, ETV3, FBXL5, FCER1A, FCRL2, FDX1, FKBP15, FOXP3, FPR2, FPR3, FTO, GFRA2, GMFB, GMIP, GPR15, GPR183, GRIK3, GRIN1, GZMA, GZMH, H3C1, HADHB, HIC1, HMOX2, HNRNPL, ICOS, IGLL1, IL16, IPCEF1, ITIH4, KCNN3, LAG3, LAIR2, LILRB2, LMTK1, LRRC36, LTF, LTK, LY9, MBD4, MCF2L2, MGAT2, MGAT5, MRTFA, MYOM1, NCKAP1L, NCR1, NDUFA1, NEK1, NFRKB, NT5C, OSM, P2RY13, PAK2, PCNT, PDCD10, PLCG1, PLCL1, PLXDC1, PNOC, PRF1, PRL, PRMT2, PSD, PTGDR, PTPN4, PTPRCAP, PWP1, RAPGEF6, RGS13, RRP1B, SARDH, SDS, SH2D1A, SIGLEC6, SIGLEC8, SKI, SLAMF1, SLC19A1, SLCO5A1, SNX2, SSR4, TACSTD2, TBC1D5, TLR7, TNFRSF13B, TNFSF11, TPO, TRADD, TRAF3, TREM1, TSHB, TSPAN13, TSPAN32, TTLL5, UBE2G1, UBE2I, UTP20, VENTX, VPREB1, VPREB3, ZBTB32, ZMYND11, ZNF221
Column: KEPI_A_2318506_SM1164.xlsx-Table_S2-Unnamed_12

Genes (170): AAK1, ADGRE1, AGK, ARHGEF1, ARPP21, BAIAP3, BUD31, C3AR1, CAPNS1, CASP10, CBY1, CCL13, CCL22, CCR4, CCR5, CD101, CD209, CD3E, CD3G, CD6, CD63, CD79A, CD79B, CD80, CDC14A, CEACAM4, CENPA, CFP, CHAD, CLCN7, CLEC5A, CLIC1, CMKLR1, CNR2, COX15, COXFA4, CPA3, CRYBB1, CSF3R, CSNK1G3, CTBP1, CTLA4, CTSG, CXCR2, CXCR3, CYBB, CYP19A1, DAB1, DEFA4, DEPDC5, DHX8, DLAT, DLEC1, DNAH6, DSP, DVL1, DYNC1H1, EIF1B, EIF2B2, ERN1, EZH1, FBXO40, FCER1G, FCER2, FMO1, FMO3, FOXP3, GALNT8, GIMAP6, GNG5, GPR171, GPSM3, GRSF1, GUCA1A, GYS2, GZMA, GZMK, H3C1, HEXA, HEXB, HRH4, ICOS, IDUA, IFNG, IL18RAP, IL5RA, INPP4A, ITK, KCNK10, KCNK13, KIF11, KLRG1, L1TD1, LRRC36, LTC4S, LTK, LY86, LY9, MAPKAPK2, MGAT2, MGAT5, MMP19, MMP25, MMP8, MNT, MS4A1, MS4A4A, MS4A6A, MTRF1, NCKAP1L, NFE2L2, NKG7, NMUR1, NOL9, NPAS1, NT5C, NUP205, P2RY13, PCNT, PDCD1, PFN2, PHF20L1, PLCG1, PLCL1, PNOC, POU2F1, PSD, PTEN, PTGDR, PTPN4, QRSL1, RAB3GAP1, RANBP9, RGS1, RNGTT, S100B, SH2D1A, SIGLEC1, SIGLEC6, SIGLEC8, SIT1, SLAMF8, SMC6, SNED1, SP140, SPIB, SPTAN1, SRP54, SSTR3, TCTN3, TFEC, TMEM39B, TNFRSF13B, TNFSF11, TP73, TPP2, TRAF3, TRAT1, TREM1, TSPO, UBE2B, UBE2G1, VENTX, VPREB3, VSIG4, WNT16, XCL1, ZCCHC8, ZNF236, ZNF611
Column: KEPI_A_2318506_SM1164.xlsx-Table_S2-Unnamed_13

Genes (155): ADAM18, AIF1, ANKRD55, ARHGAP15, BEST1, BMS1, BRD2, CASP5, CAST, CAV1, CCDC81, CCDC88A, CCL17, CCL23, CCR3, CCR6, CCR9, CD160, CD22, CD28, CD3G, CD63, CD79B, CD81, CD8A, CDC14A, CDH15, CETP, CHMP7, CILP, CLEC5A, CLIC1, CMA1, CNKSR1, CNR1, COPB1, CPA2, CTLA4, CTSG, CXCL13, CYBB, DAB1, DAD1, DAZL, DBI, DEPDC5, DIAPH1, DLEC1, DLG4, DNAJB1, DNAJB14, DPEP2, E4F1, ERN1, FCER1G, FCER2, FCN1, FDX1, FIBP, FNDC3A, GAST, GGA2, GIPR, GK2, GNG3, GNLY, GOLGA4, GPR15, GPR171, GPR52, GZMB, GZMK, HCRTR2, HEXA, HK3, HRH4, ICOS, INSL3, KCNJ1, KCNK13, KRT1, LAG3, LTF, LY6H, MAK, MAN2C1, MAPK14, MBD4, MEP1B, MLH3, MMP25, MS4A6A, MSH3, MSR1, MTRF1, NDUFS2, NDUFS5, NFE2L2, NKG7, NOP53, NPAT, P2RY14, PLCG1, PLCL1, PNOC, POLR1G, POLR2A, POP5, PREB, PRF1, PRKCB, PTCRA, PTGDR, PTGIR, PURA, QRSL1, RABGEF1, RAPGEF1, RARA, RASA2, RBL2, SARDH, SH2D1A, SIGLEC9, SLC19A1, SLC1A7, SLC31A1, SNED1, SNX2, SORCS3, SPTAN1, SSR4, TCL1A, TKTL1, TLX2, TPP1, TPR, TRADD, TRAF1, TRAT1, TREM1, TREM2, TRPM6, TSHR, TTN, TULP4, UBAP2, UBE2I, VPREB3, VPS54, WASHC3, WNT16, XCL1, ZBTB32, ZNF264
Column: KEPI_A_2318506_SM1164.xlsx-Table_S2-Unnamed_14

Genes (153): ABI1, ADAMDEC1, AFF2, ALDH1A2, ARL8B, BTNL8, CCL1, CCL22, CCL23, CCNC, CCR3, CCR5, CD160, CD4, CD80, CD8A, CD8B, CD96, CDK9, CEPT1, CGRRF1, CHD1L, CHIT1, CHRM2, CLCN1, CLCN7, CLTC, CNR2, COG2, COL19A1, CORO7, COX5B, COX6A2, CPA3, CPB1, CRTAM, CSF1, CSF3R, CTSW, CUBN, CUX2, CX3CR1, CXCL13, DBI, DDX3X, DEPDC5, DIAPH1, DLEC1, DNASE2B, DPEP2, DSP, DVL1, ECHS1, ELL, EMD, FBXL5, FCAR, FCER1G, FCRL2, FGR, FKBP15, FOLR2, GCM1, GIPR, GMFB, GNG3, GOLGA4, GP1BA, GP5, GPR183, GPR52, GRM6, GZMK, HCK, HEXB, HIC1, HLA-DQA1, HMOX2, HS3ST3B1, HSP90B1, HTRA2, IKZF4, IL12B, IL2RB, ITK, KCNJ1, KLF15, KNG1, LAG3, LAMP1, LAX1, LIMD2, MAP3K9, MBD4, MGAT2, MKI67, MNT, MS4A2, MS4A6A, MSL3, MYO16, NAP1L4, NCR1, NFKB1, NFYA, NKRF, NKTR, NR2C1, PDCD1, PLCL1, POU6F1, PPP2CA, PREB, PRKAG1, PRL, PSMD2, PTGDR, PTPN4, QRSL1, RAPGEF6, RBL2, RGS13, RING1, RPA3, S100A12, SARDH, SEC24A, SGCD, SIGLEC6, SIRPG, SLAMF8, SLC19A1, SNX2, SP140, STAP1, SUPV3L1, THADA, TNFRSF13B, TNFRSF4, TNFSF11, TRAT1, TREM1, TRIM48, TRMT61A, TRPM1, UBASH3A, UBE2B, UBE2N, UTP20, XCL1, ZAP70, ZBTB32, ZNHIT3
Column: KEPI_A_2318506_SM1164.xlsx-Table_S2-Unnamed_15

Genes (147): AAK1, AP3B1, ARHGAP15, ARHGAP33, BANP, BEST1, CCDC81, CCL24, CCL25, CCL7, CCL8, CCR1, CCR2, CCR5, CCR6, CD19, CD33, CD37, CD86, CD8B, CDH19, CETN3, CGRRF1, CHMP7, CLCN7, CLEC10A, CLEC5A, CMKLR1, CNKSR1, CNTFR, COPZ1, COX7B, COX8A, CR1, CRTAM, CRYBB1, CSF1R, CSN1S1, CTBP2, CTSG, CX3CR1, DAXX, DCTN6, DNAJB1, DR1, DVL1, ECHS1, ERN1, ETF1, FCER2, FCN1, FCRL2, FDX1, FPR3, FXYD7, GATA1, GDI2, GOLGB1, GPD1, GPR15, GPR18, GZMM, H4C6, HAMP, HDC, HK3, HMGN4, HMOX2, HNRNPU, HS3ST2, HSPA4, ICOS, IFNAR1, IFT38, IL18RAP, IL2RA, IL5RA, INHBC, INPP4A, IRF4, JAK3, KLRG1, KSR1, LILRB4, M6PR, MAP3K7, MCF2L2, MDC1, MEN1, MLH1, MMP17, MMP19, MMP25, MMRN2, MTMR3, MTRF1, MUC6, MYBL2, MYOZ1, NFRKB, NPAT, OMG, PARP11, PHF20L1, PLCL1, PPP2CA, PPP2R5C, PRF1, PRMT2, PSD, PTEN, PTGDR, RAD9A, RARA, RBL2, RETN, RNF216, RNF34, RPL37A, RPL38, SEC24A, SH2D1A, SLC11A1, SLC17A4, SLC1A7, SNPH, STAG3, SUPV3L1, TBCC, TBX21, TMEM39A, TNFRSF13B, TPP1, TPP2, TRAF3, TREM1, TREM2, TRPM6, TRRAP, TSC1, TSPAN13, TXN, UBE2G1, VPREB3, WRAP53, ZFC3H1, ZMYND11
Column: KEPI_A_2318506_SM1164.xlsx-Table_S2-Unnamed_16

Genes (143): ADM2, ALDH1A2, ATG2B, BAIAP3, BTNL8, CCL13, CCL22, CCR4, CCR5, CD180, CD72, CD79A, CDC50B, CEACAM4, CIAPIN1, CLEC10A, CMKLR1, CNR2, COX8A, CRH, CRYBB3, CSNK1G2, CSNK1G3, CSTF1, CX3CR1, CYBB, DAXX, DHX16, DIAPH1, DNAJB1, DNASE1, DNASE2B, DPP6, DR1, ELL, ERN1, ETV3, FBXL8, FBXW4, FDX1, FOLR2, FPR2, FTL, GALNT8, GH1, GP5, GPI, GPR18, GPR183, GRAP2, H4C6, HDC, HERC3, HEXB, ICOS, IDUA, IFNAR1, IFNG, IL3RA, IL5RA, ITGAM, ITGAX, ITIH4, JMJD6, KCNC3, KCNJ5, KHDRBS2, KIF2A, KLF15, KLRG1, LTF, MATN1, MBD4, MGAT2, MGAT5, MKRN2, MMP11, MRTFA, MS4A2, MSR1, MUSK, MYBPC2, NCR1, NEK1, NFE2L2, NMUR1, NPAT, NPHP4, NUMA1, PCNT, PDE6D, PGLYRP1, POP5, PPP2CA, PPWD1, PRB4, PSG11, PTGDR, PURA, PWP1, RASA2, RASL12, RETN, RNF113A, RPL38, RPLP2, RPS6KC1, RRP8, S100B, SACM1L, SAMSN1, SBF1, SDF2, SEC23IP, SLC19A1, SLC31A1, SLC5A2, SLITRK3, SMC6, SOCS3, SON, SORCS3, SPATS2, SPEG, SPINT2, SPTAN1, TKTL1, TNFRSF13B, TPP1, TRAT1, TRIM28, TRPM6, TSPAN32, TSPYL1, TUG1, UBE2G1, UPK3A, UTP6, VPREB3, WDR18, XCL1, ZAP70, ZBTB32
Column: KEPI_A_2318506_SM1164.xlsx-Table_S2-Unnamed_17

Genes (134): ADAT1, AFF2, AFTPH, CA14, CCL17, CCL4, CCR2, CD209, CD244, CD79A, CD79B, CD96, CLEC10A, CMKLR1, COX7C, CPB1, CRTAM, CRYBB1, CRYGC, CSF1, CSHL1, CTBP1, CTLA4, CUEDC2, CUX2, CX3CR1, CXCR3, CXCR6, CYBB, CYC1, DAXX, DEPDC5, DHX8, DPP8, DR1, DSP, ECT2, EEF2, EWSR1, FBXW4, FCRL2, FDX1, FPR3, FXYD7, GATA1, GGNBP2, GIMAP6, GNG3, GNLY, GP5, GPR15, GPR25, GRB2, HCK, HEXA, HLA-DOA, HRH4, HS3ST3B1, ICOS, IFT38, IL10, IL2RB, IL5, IL9, ITGB7, ITK, KCNA5, KCNJ1, KCNK7, KCNN1, KLRD1, KLRG1, KSR1, LAIR1, MANF, MAP3K9, MAPK14, MBNL1, MIOS, MNT, MS4A6A, MSL3, MTMR3, MYO9B, MYOZ1, NCK1, NDUFB1, NFE2L2, NGDN, NUDCD3, OMD, PAX5, PFN2, PGLYRP1, PHF1, PLCL1, PLXDC1, PNOC, POLA1, PRDM2, PSG11, QRSL1, RAPGEF6, RBL2, RIOK3, RPS6, S100B, SIRPG, SIT1, SKI, SLC19A1, SLC1A2, SLC31A1, SLC6A12, SNPH, SON, SP140, SSR4, SSTR3, STAB1, STAG3, STUB1, SUPT6H, SUPV3L1, TNFSF11, TPO, TRADD, TRAT1, TRPM6, TSPAN32, UBA5, VPREB3, ZBP1, ZCCHC8
Column: KEPI_A_2318506_SM1164.xlsx-Table_S2-Unnamed_18

Genes (123): AGK, AICDA, AKAP3, ANKRD55, ARL8B, BAG3, C19orf53, CCL18, CD164, CD209, CD79B, CEPT1, CHRNA4, CIAPIN1, COX5B, CRTAM, CSF1R, CSN1S1, CSNK1A1, CTSG, CX3CR1, CYBA, CYP11A1, CYP19A1, DAXX, DHX34, DIAPH1, DNAJB1, DR1, DUSP8, EIF4G2, EIF5, F13A1, FBXL8, FCAR, FCRL2, FGR, FMO1, FNBP4, FTL, GDI2, GGA2, GIN1, GLE1, GPR15, GRM3, HADHB, HDC, HERC3, HEXB, HK3, HLA-DOA, HTR3A, ICOS, IL10, IL18RAP, IPCEF1, ITGA2B, ITGAL, KCNJ5, KCNMB1, KIF5A, KLRB1, KLRG1, KRT1, LAMP1, LEPROTL1, LILRA5, LY9, MBD4, MGAT2, MMP17, MS4A2, NGDN, NGLY1, NKG7, NMUR1, NPR1, NR2C1, NYX, OLIG2, P2RX7, PGLYRP1, PHKG1, PLCG1, PLCL1, POU4F2, PPP2CA, PRDM4, PRKN, PRTN3, PURA, RAG2, RARA, RNGTT, RPL37A, RRP1B, RUVBL2, SCRN1, SDAD1, SLC1A7, SLC6A12, SLC6A7, SNX2, SOCS3, SON, STUB1, SUPV3L1, TBX21, TCF3, TGM3, TMEM39A, TNFRSF4, TRAF1, TRAT1, TREML2, TSPAN13, TTN, TULP4, XCL1, ZBP1, ZBTB40, ZMYND11
Column: KEPI_A_2318506_SM1164.xlsx-Table_S2-Unnamed_19

Genes (124): ABI1, AURKAIP1, C19orf53, CCL22, CCL23, CD101, CD160, CD209, CD84, CETP, CHRNG, COL5A3, CSF1, CSF3R, CSNK2A2, CXCL9, CXCR6, CYBB, CYP2A7, DMWD, DNAJB1, DNAJB14, DR1, DRG2, DUSP8, E4F1, EBAG9, ENO1, EPO, ESD, FANCE, FBXW4, FCAR, FCER1G, FCN1, FCRL2, FN3K, FOXP3, FTL, GATA1, GCM1, GK2, GLO1, GNLY, GPR18, GPR25, HCCS, HEXA, HLA-DPB1, HMGN4, HRH2, ICOS, IDUA, IFNA2, IKZF4, IL10RA, IL5, KCNJ5, KIFC3, KLHL3, KLRB1, KRT1, LAG3, LECT2, LILRA5, LY9, MCF2, MGST3, MOGAT2, MRPL12, MSL3, MTDH, MYBPC2, NAA16, NCAPD3, NCK2, NFE2L2, OBSCN, PABPC3, PARP11, PDE1B, PGLYRP1, PLCG1, POLR2A, POU3F1, POU6F1, PPP2CA, PRDM10, PRDM2, PRKCB, PTTG2, PWP1, RAG2, RETN, RING1, RPL14, S100B, SACM1L, SDCBP, SEMA6B, SETD2, SGSM2, SIRPG, SLC24A1, SMAP1, SON, SPCS1, STAP1, SYN2, TBCC, TECPR2, TOP1, TP73, TPP2, TRAF3IP3, TREM2, TSC1, TSPYL1, TUG1, UBE2Q1, ZAP70, ZNF154, ZNF263, ZNF264
Column: KEPI_A_2318506_SM1164.xlsx-Table_S2-Unnamed_20

Genes (120): AKAP3, AP3B1, ARHGAP15, ARHGEF1, CCL23, CD163, CD96, CDC14A, CHMP7, CHRM2, CLCNKB, COQ6, CPSF4, CTBP1, CTBP2, CYBB, CYC1, DCC, DEPDC5, DIDO1, DNAJB1, DRG2, DYNC1H1, E4F1, EPN2, ETV3, FBXO21, FCER1A, FCER1G, FCRL2, FDX1, FKBP2, FLT4, FMO1, FNTA, FOLR2, GLB1, GNA13, GPI, GRM6, H3C1, HDC, HEXA, HEXB, HLA-DOA, HSP90B1, HSPA4, HSPA6, ICOS, IDE, IFNW1, IFT54, IL12B, INTS15, ITGA2B, ITK, KCNK13, KLRD1, KLRG1, LAIR1, LONP1, LRP2BP, LTA, LTC4S, MARCO, MATN1, MED31, MMP8, MSR1, MT2A, NCR1, P2RY14, PAX5, PEX19, PIKFYVE, PLCL1, PLXDC1, POU6F1, PREB, PRF1, PSD, PSMD2, PYHIN1, R3HDM1, RAB8A, RAG2, RBM5, RFC2, RRAS2, RWDD3, RXRB, S100B, SAMSN1, SETD2, SFPQ, SGCA, SH2D1A, SLAMF8, SLC19A1, SLC25A44, SLC4A5, SPIB, SUPV3L1, TACSTD2, TBCC, TBX21, TLR7, TOR1A, TPP2, TRAF3IP3, TRAT1, UBA5, UBE2B, USP16, USP36, USP4, USP7, WWP2, ZMYM1, ZNF264
Column: KEPI_A_2318506_SM1164.xlsx-Table_S2-Unnamed_21

Genes (116): AAK1, ADM2, ANKRD55, ATP6AP2, ATP6V0D1, BCL2L11, CCL24, CD226, CD244, CD96, CHRNA2, CIITA, COL5A3, CRYBA4, CTLA4, CX3CR1, CXCR3, CYP19A1, DHX34, DLX4, DUSP11, ECT2, ELK4, EMD, ESS2, FCER1G, FCN1, FDX1, FGL2, FNBP4, FOLR2, FOLR3, FOXP3, FTO, GABRA4, GDF2, GGA2, GIPR, GLUD1, GNLY, GPR171, H3C1, HADHB, HAUS3, HEXB, HK3, HNRNPA0, HNRNPL, HTR3A, IK, IL17A, IL21R, IL2RA, IL5, IPCEF1, IRF4, KCNJ5, KCNK10, KCNK7, KCNMB1, KRT1, KSR1, LAG3, LMTK2, LTK, LYL1, M6PR, MBD4, MMP19, MOG, MRPS31, MS4A6A, MSL3, MYBPH, NCR1, NDFIP1, NDUFA8, NFKB1, NMUR1, NOL9, PHF20L1, PHKG1, PPM1B, PPP2CA, PRKAG1, PTPN4, RAD9A, RAPGEF6, RFC5, RGS9, RNF34, RPE65, RPL38, S100A6, SDS, SELPLG, SETD1B, SMC6, SNPH, SS18L2, SSTR3, STX8, SUB1, TACO1, TACR3, TCL1A, TCOF1, TNFRSF4, TRADD, TRAF1, TSHB, TSHR, TULP4, UBE2D1, ZFC3H1, ZNF200
Column: KEPI_A_2318506_SM1164.xlsx-Table_S2-Unnamed_22

Genes (112): AAK1, AGK, ALDH1A2, ANKRD55, ARHGEF1, ARHGEF5, BEST1, CA5B, CCR6, CDK5RAP1, CRYBB1, CXCR6, CYBB, DAD1, DHX16, DNTT, ELP3, EML3, ERN1, FANCE, FCER2, FDX1, FGR, FNBP4, FOLR2, FPR2, FPR3, GAD2, GGPS1, GLE1, GOLGA1, GOLGA3, GOLGA4, GPR15, H4C6, HDAC1, HELZ, HK3, HMGCL, HS3ST2, IFNW1, IFT54, IL10RA, IL18RAP, IL5RA, INHBC, INPP5B, ITK, KCTD5, KDM6B, KRT1, LAIR1, LILRB4, LTA, LY86, LY9, MAP3K9, MCM9, MDH1, MED31, MEFV, MSR1, MYH11, MYOM1, NAA16, NCKAP1L, NDUFS8, NPY2R, NTRK1, NUDCD3, OBSCN, OLIG2, OSM, PGLYRP1, PJA2, PLD2, PLXDC1, POP5, PTGDR, PYGM, PYHIN1, RAB8A, RASA2, RBL2, RBM34, RRM2, SCNN1D, SEC24A, SFPQ, SH2D1A, SIPA1L3, SLAMF1, SLC2A2, SLC6A7, SNPH, SP140, STAB1, STAG3, SYN3, TBC1D5, TCOF1, TGOLN2, TMEM39B, TNFRSF4, TOMM7, TOX4, TTN, WBP11, WDFY3, WNT1, ZAP70, ZBP1
Column: KEPI_A_2318506_SM1164.xlsx-Table_S2-Unnamed_23

Paper: PMC10936651 (part 1 of 3)
